Source: Rummagene, which extracts columns of genes from supplementary tables. Genes are given as human symbols even where the study used another organism, and not in the table's order.

Genes (11): CPA2, PNLIP, CEL, CLPS, PNLIPRP2, CELA2A, GP2, AMY2B, CELA3A, AMY2A, CELA3B
Column: v1.xml-Table_2-Gene_Name

Genes (7): C3, PLA2G1B, REG3A, CTRC, PRSS3, VPS50, CELA2B
Column: v1.xml-Table_4-Unnamed_2

Paper: PMC3946306
